Paper: PMC11673266
Gene lists read by software from the paper's tables and supplementary files (Rummagene). Names were converted to human gene symbols, whatever the organism studied; row order is not kept.

Column: biology-13-00966.nxml-Table_1-Gene
Genes (12): AURKA, CCNB1, CEP55, CKAP2, FANCI, PRC1, RACGAP1, RRM2, SMC2, SMC3, SMC4, UHRF1
